Paper: PMC10202844
Source: Rummagene, which extracts columns of genes from supplementary tables. Genes are given as human symbols even where the study used another organism, and not in the table's order.

Column: NIHMS1873073-supplement-1.docx-0-Gene_Symbol
Caption: the estimation of the mean–variance relationship with variance modeling at the observational level (“voom”) (**Fig. S1**)
Genes (29): ACADVL, ACSL1, BCL6, CDH1, CIDEB, COG4, COLEC10, DPYS, EDNRB, ERGIC2, F9, GALT, HACD2, HADHB, HSDL2, IDH1, IVD, MTMR10, NMRK1, NNT, PHIP, PRKAR1A, SEC22B, SHPRH, SLC25A30, SLC25A42, ST6GAL1, VNN1, WDFY1
